Paper: PMC12124005
Source: Rummagene, which extracts columns of genes from supplementary tables. Genes are given as human symbols even where the study used another organism, and not in the table's order.

Column: 42238_2025_Article_275.nxml-Table_1-Synthesizing
Genes (8): PLA2G12A PLA2G2C PLA2G2D PLA2G4A PLA2G4B PLA2G4C PLA2G6 PLA2G7

Column: 42238_2025_Article_275.nxml-Table_1-Catabolizing
Genes (13): PLCB1 PLCB2 PLCB3 PLCD1 PLCD3 PLCD4 PLCE1 PLCG1 PLCG2 PLCH1 PLCH2 PLCL1 PLCL2

Column: 42238_2025_Article_275.nxml-Table_1-Transporter
Genes (8): ABHD4 DAGLA GDE1 NAPEPLD NAT1 PLD1 PLD2 PTPN22

Column: 42238_2025_Article_275.nxml-Table_1-Receptor
Genes (10): ABHD12 ABHD6 ALOX12 ALOX15 ALOX5 CYP2D6 CYP4F2 FAAH MGLL NAAA

Column: 42238_2025_Article_275.nxml-Table_2-Probe; 42238_2025_Article_275.nxml-Table_2-Gene; 42238_2025_Article_275.nxml-Table_3-Unnamed_3
Genes (13): ABHD12 ABHD4 ALOX5 FABP3 GDE1 GDPD1 NAAA PLA2G12A PLA2G4B PLA2G4C PLCE1 PLCG2 PLCH2

Column: 42238_2025_Article_275.nxml-Table_3-GTEx; 42238_2025_275_MOESM2_ESM.xlsx-A_list_of_genes_in_each_tissue-Ovary
Genes (11): ABHD12 ALOX12 CYP2D6 NAAA PLA2G2A PLA2G4B PLA2G4C PLA2G5 PLA2G6 PLCE1 TRPV1

Column: 42238_2025_Article_275.nxml-Table_3-In-house_database
Genes (7): ABHD12 ALOX5 CYP2D6 NAAA NAT2 PLA2G4C PLCB2

Column: 42238_2025_Article_275.nxml-Table_3-Unnamed_2; 42238_2025_275_MOESM2_ESM.xlsx-A_list_of_genes_in_each_tissue-Vagina
Genes (8): CYP2D6 CYP4F2 NAAA NAPEPLD NAT1 PLA2G12A PLA2G4C TRPV1

Column: 42238_2025_275_MOESM1_ESM.xlsx-Sheet1-ECS_genes
Genes (67): ABHD12 ABHD4 ABHD6 ALOX12 ALOX15 ALOX5 CNR1 CNR2 CYP3A4 CYP4F2 DAGLA DAGLB FAAH FABP1 FABP2 FABP3 FABP4 FABP5 FABP6 FABP7 GDPD1 GDPD3 GPR55 MGLL NAAA NAPEPLD NAT1 NAT2 PLA2G10 PLA2G12A PLA2G12B PLA2G1B PLA2G2A PLA2G2C PLA2G2E PLA2G2F PLA2G3 PLA2G4A PLA2G4B PLA2G4C PLA2G4D PLA2G4E PLA2G4F PLA2G5 PLA2G6 PLA2G7 PLCB1 PLCB2 PLCB3 PLCB4 PLCD1 PLCD3 PLCD4 PLCE1 PLCG1 PLCG2 PLCH1 PLCH2 PLCL1 PLCL2 PLCZ1 PLD1 PLD2 PTGS2 PTPN22 TRPA1 TRPV1

Column: 42238_2025_275_MOESM2_ESM.xlsx-A_list_of_genes_in_each_tissue-Gene
Genes (67): ABHD12 ABHD4 ABHD6 ALOX12 ALOX15 ALOX5 CNR1 CNR2 CYP2D6 CYP3A4 CYP4F2 FAAH FABP1 FABP2 FABP3 FABP4 FABP5 FABP6 FABP7 GDPD1 GDPD3 GPR119 GPR55 MGLL NAAA NAPEPLD NAT1 NAT2 PLA2G10 PLA2G12A PLA2G12B PLA2G1B PLA2G2A PLA2G2C PLA2G2E PLA2G2F PLA2G3 PLA2G4A PLA2G4B PLA2G4C PLA2G4D PLA2G4E PLA2G4F PLA2G5 PLA2G6 PLA2G7 PLCB1 PLCB2 PLCB3 PLCB4 PLCD1 PLCD3 PLCD4 PLCE1 PLCG1 PLCG2 PLCH1 PLCH2 PLCL1 PLCL2 PLCZ1 PLD1 PLD2 PTGS2 PTPN22 TRPA1 TRPV1

Column: 42238_2025_275_MOESM2_ESM.xlsx-A_list_of_genes_in_each_tissue-Gene_stable_ID
Genes (70): ABHD12 ABHD4 ABHD6 ALOX12 ALOX15 ALOX5 CNR1 CNR2 CYP2D6 CYP3A4 CYP4F2 DAGLA FAAH FABP1 FABP2 FABP3 FABP4 FABP5 FABP6 FABP7 GDE1 GDPD1 GDPD3 GPR119 GPR55 MGLL NAAA NAPEPLD NAT1 NAT2 PLA2G10 PLA2G12A PLA2G12B PLA2G1B PLA2G2A PLA2G2C PLA2G2D PLA2G2E PLA2G2F PLA2G3 PLA2G4A PLA2G4B PLA2G4C PLA2G4D PLA2G4E PLA2G4F PLA2G5 PLA2G6 PLA2G7 PLCB1 PLCB2 PLCB3 PLCB4 PLCD1 PLCD3 PLCD4 PLCE1 PLCG1 PLCG2 PLCH1 PLCH2 PLCL1 PLCL2 PLCZ1 PLD1 PLD2 PTGS2 PTPN22 TRPA1 TRPV1

Column: 42238_2025_275_MOESM2_ESM.xlsx-A_list_of_genes_in_each_tissue-Adipose_Subcutaneous
Genes (34): ABHD12 ABHD6 ALOX12 ALOX5 CNR1 CYP2D6 FAAH FABP1 FABP3 FABP5 GDPD1 GDPD3 NAAA NAPEPLD PLA2G12A PLA2G2A PLA2G4B PLA2G4C PLA2G5 PLA2G6 PLCB1 PLCB2 PLCB4 PLCD1 PLCD3 PLCD4 PLCE1 PLCG2 PLCH1 PLCH2 PLCL2 PLD1 PLD2 TRPV1

Column: 42238_2025_275_MOESM2_ESM.xlsx-A_list_of_genes_in_each_tissue-Adipose_Visceral_Omentum
Genes (29): ABHD12 ABHD4 ABHD6 ALOX12 ALOX5 CYP2D6 CYP3A4 FAAH GDPD1 GDPD3 NAAA NAPEPLD PLA2G12A PLA2G2A PLA2G4A PLA2G4B PLA2G4C PLA2G5 PLA2G6 PLA2G7 PLCB2 PLCB4 PLCD1 PLCD3 PLCD4 PLCE1 PLCG2 PLCH2 PLD2

Column: 42238_2025_275_MOESM2_ESM.xlsx-A_list_of_genes_in_each_tissue-Adrenal_Gland
Genes (18): ABHD4 ALOX12 ALOX5 CYP2D6 FAAH FABP2 FABP3 FABP6 GDPD3 NAAA PLA2G4B PLA2G4C PLA2G6 PLCB2 PLCG2 PLCL1 PLD2 TRPV1

Column: 42238_2025_275_MOESM2_ESM.xlsx-A_list_of_genes_in_each_tissue-Artery_Aorta
Genes (33): ABHD12 ABHD4 ABHD6 ALOX12 ALOX15 ALOX5 CYP2D6 FAAH FABP3 GDPD1 GDPD3 MGLL NAAA NAPEPLD PLA2G12A PLA2G2A PLA2G4B PLA2G4C PLA2G5 PLA2G6 PLCB1 PLCB2 PLCB4 PLCD3 PLCD4 PLCG1 PLCH1 PLCH2 PLCL1 PLCL2 PLD1 PLD2 TRPV1

Column: 42238_2025_275_MOESM2_ESM.xlsx-A_list_of_genes_in_each_tissue-Artery_Coronary
Genes (16): ABHD12 ALOX5 CYP2D6 FAAH GDPD3 NAAA PLA2G12A PLA2G4B PLA2G4C PLA2G6 PLCB2 PLCD4 PLCG1 PLCH2 PLD1 PLD2

Column: 42238_2025_275_MOESM2_ESM.xlsx-A_list_of_genes_in_each_tissue-Artery_Tibial
Genes (36): ABHD12 ABHD4 ABHD6 ALOX12 ALOX15 ALOX5 CNR1 CYP2D6 FAAH FABP1 FABP3 FABP4 GDPD3 MGLL NAAA NAPEPLD PLA2G12A PLA2G4B PLA2G4C PLA2G5 PLA2G6 PLCB1 PLCB2 PLCB3 PLCB4 PLCD1 PLCD3 PLCD4 PLCE1 PLCG2 PLCH1 PLCL2 PLD1 PLD2 PTPN22 TRPV1

Column: 42238_2025_275_MOESM2_ESM.xlsx-A_list_of_genes_in_each_tissue-Brain_Amygdala
Genes (11): ABHD12 ALOX15 CYP2D6 FABP1 NAAA PLA2G12A PLA2G4C PLA2G5 PLCG2 PLCH1 PLD2

Column: 42238_2025_275_MOESM2_ESM.xlsx-A_list_of_genes_in_each_tissue-Brain_Anterior_cingulate_cortex_BA24
Genes (16): ABHD12 ABHD6 ALOX15 ALOX5 CYP2D6 FABP1 GDPD1 GPR55 NAAA PLA2G12A PLA2G4B PLA2G5 PLCB1 PLCB2 PLCD4 PLCH2

Column: 42238_2025_275_MOESM2_ESM.xlsx-A_list_of_genes_in_each_tissue-Brain_Caudate_basal_ganglia
Genes (25): ABHD12 ALOX15 CYP2D6 FAAH FABP1 FABP3 FABP7 GDPD1 GDPD3 GPR55 NAAA NAPEPLD PLA2G12A PLA2G4B PLA2G4C PLA2G4D PLA2G4E PLA2G5 PLA2G6 PLA2G7 PLCD1 PLCE1 PLCG2 PLD1 TRPV1

Column: 42238_2025_275_MOESM2_ESM.xlsx-A_list_of_genes_in_each_tissue-Brain_Cerebellar_Hemisphere
Genes (32): ABHD12 ABHD6 ALOX15 ALOX5 CNR1 CYP2D6 CYP3A4 CYP4F2 FAAH FABP1 FABP3 FABP5 GDPD3 MGLL NAAA NAT1 NAT2 PLA2G3 PLA2G4B PLA2G4C PLA2G5 PLA2G6 PLA2G7 PLCB1 PLCD1 PLCD4 PLCE1 PLCG1 PLCH2 PLD2 PTPN22 TRPV1

Column: 42238_2025_275_MOESM2_ESM.xlsx-A_list_of_genes_in_each_tissue-Brain_Cerebellum
Genes (31): ABHD12 ABHD6 ALOX15 ALOX5 CNR1 CYP2D6 CYP3A4 CYP4F2 FAAH FABP1 FABP3 GDPD1 GDPD3 MGLL NAAA NAPEPLD NAT1 PLA2G4B PLA2G4C PLA2G5 PLA2G7 PLCB3 PLCB4 PLCD4 PLCE1 PLCH1 PLCH2 PLD1 PLD2 PTPN22 TRPV1

Column: 42238_2025_275_MOESM2_ESM.xlsx-A_list_of_genes_in_each_tissue-Brain_Cortex
Genes (24): ABHD12 ABHD6 ALOX15 ALOX5 CYP2D6 CYP4F2 FAAH FABP1 GDPD3 GPR55 NAAA PLA2G12A PLA2G4B PLA2G4C PLA2G5 PLA2G6 PLA2G7 PLCB4 PLCD1 PLCD4 PLCE1 PLCG2 PLCH1 PLCH2

Column: 42238_2025_275_MOESM2_ESM.xlsx-A_list_of_genes_in_each_tissue-Brain_Frontal_Cortex_BA9
Genes (23): ABHD12 ABHD6 ALOX12 ALOX15 ALOX5 CYP2D6 CYP4F2 FAAH FABP1 FABP3 GDPD3 GPR55 NAAA PLA2G12A PLA2G4A PLA2G4B PLA2G5 PLA2G7 PLCD1 PLCD4 PLCG2 PLCH1 PLD1

Column: 42238_2025_275_MOESM2_ESM.xlsx-A_list_of_genes_in_each_tissue-Brain_Hippocampus
Genes (14): ABHD12 ALOX15 CYP2D6 FABP1 NAAA NAT1 NAT2 PLA2G12A PLA2G4B PLA2G4C PLCD1 PLCD4 PLCG2 PLCH2

Column: 42238_2025_275_MOESM2_ESM.xlsx-A_list_of_genes_in_each_tissue-Brain_Hypothalamus
Genes (13): ABHD12 ALOX12 ALOX15 CYP2D6 FAAH FABP1 GDPD3 NAAA PLA2G4B PLA2G4C PLA2G5 PLCG1 PLCL2

Column: 42238_2025_275_MOESM2_ESM.xlsx-A_list_of_genes_in_each_tissue-Brain_Nucleus_accumbens_basal_ganglia
Genes (22): ABHD12 ABHD4 ABHD6 ALOX15 CNR1 CYP2D6 FAAH FABP1 FABP3 GPR55 NAAA NAPEPLD NAT2 PLA2G12A PLA2G4B PLA2G4C PLA2G5 PLCB1 PLCE1 PLCG2 PLCH1 TRPV1

Column: 42238_2025_275_MOESM2_ESM.xlsx-A_list_of_genes_in_each_tissue-Brain_Putamen_basal_ganglia
Genes (20): ABHD12 ABHD6 CYP2D6 FAAH FABP1 FABP3 GDPD3 GPR55 MGLL NAAA NAPEPLD PLA2G12A PLA2G4B PLA2G4C PLA2G4F PLA2G5 PLA2G6 PLCD1 PLCE1 PLCG2

Column: 42238_2025_275_MOESM2_ESM.xlsx-A_list_of_genes_in_each_tissue-Brain_Spinal_cord_cervical_c-1
Genes (10): CYP2D6 FAAH FABP1 GDPD3 NAAA PLA2G12A PLA2G4C PLA2G5 PLA2G6 PLCH2

Column: 42238_2025_275_MOESM2_ESM.xlsx-A_list_of_genes_in_each_tissue-Brain_Substantia_nigra
Genes (8): ABHD12 CYP2D6 FAAH FABP1 NAAA PLA2G12A PLCD3 PLCH2

Column: 42238_2025_275_MOESM2_ESM.xlsx-A_list_of_genes_in_each_tissue-Breast_Mammary_Tissue
Genes (27): ABHD12 ALOX12 ALOX5 CYP2D6 CYP3A4 CYP4F2 FAAH FABP3 GDPD3 GPR55 NAAA NAPEPLD PLA2G12A PLA2G2C PLA2G4B PLA2G4C PLA2G5 PLA2G6 PLCB2 PLCD1 PLCD3 PLCE1 PLCG2 PLD1 PLD2 PTPN22 TRPV1

Column: 42238_2025_275_MOESM2_ESM.xlsx-A_list_of_genes_in_each_tissue-Cells_Cultured_fibroblasts
Genes (29): ABHD12 ABHD4 ABHD6 CNR1 CYP2D6 FAAH FABP3 GDPD1 GDPD3 MGLL NAAA NAPEPLD PLA2G12A PLA2G4B PLA2G4C PLA2G5 PLA2G6 PLCB1 PLCB4 PLCD1 PLCD3 PLCD4 PLCE1 PLCG2 PLCL1 PLCL2 PLD1 PLD2 TRPV1

Column: 42238_2025_275_MOESM2_ESM.xlsx-A_list_of_genes_in_each_tissue-Cells_EBV-transformed_lymphocytes
Genes (14): ABHD4 ABHD6 ALOX12 CYP2D6 FAAH GDPD1 MGLL NAAA PLA2G4C PLA2G6 PLCB2 PLCE1 PLCH2 TRPV1

Column: 42238_2025_275_MOESM2_ESM.xlsx-A_list_of_genes_in_each_tissue-Colon_Sigmoid
Genes (26): ABHD12 ABHD4 ABHD6 ALOX12 ALOX15 ALOX5 CNR1 CYP2D6 FAAH FABP2 GDPD3 NAAA NAPEPLD NAT1 PLA2G12A PLA2G2C PLA2G4B PLA2G4C PLA2G5 PLA2G6 PLCB2 PLCD3 PLCE1 PLCH1 PLCL2 PLD2

Column: 42238_2025_275_MOESM2_ESM.xlsx-A_list_of_genes_in_each_tissue-Colon_Transverse
Genes (36): ABHD12 ABHD4 ALOX12 ALOX15 ALOX5 CNR2 CYP2D6 CYP4F2 FAAH FABP2 FABP5 GDPD1 GDPD3 GPR55 MGLL NAAA NAPEPLD NAT1 PLA2G10 PLA2G12A PLA2G12B PLA2G2C PLA2G4B PLA2G4C PLA2G4E PLA2G5 PLA2G6 PLCB2 PLCD1 PLCD3 PLCE1 PLCG1 PLCH2 PLD2 PTPN22 TRPV1

Column: 42238_2025_275_MOESM2_ESM.xlsx-A_list_of_genes_in_each_tissue-Esophagus_Gastroesophageal_Junction
Genes (33): ABHD12 ABHD4 ABHD6 ALOX12 ALOX15 ALOX5 CYP2D6 FAAH FABP1 GDPD3 GPR55 NAAA NAPEPLD PLA2G12A PLA2G2A PLA2G2C PLA2G4A PLA2G4B PLA2G4C PLA2G5 PLA2G6 PLCB2 PLCB3 PLCD1 PLCD3 PLCD4 PLCE1 PLCH1 PLCL2 PLD1 PLD2 TRPA1 TRPV1

Column: 42238_2025_275_MOESM2_ESM.xlsx-A_list_of_genes_in_each_tissue-Esophagus_Mucosa
Genes (43): ABHD12 ABHD4 ABHD6 ALOX12 ALOX15 ALOX5 CNR1 CYP2D6 CYP3A4 CYP4F2 FAAH FABP6 GDPD3 GPR55 MGLL NAAA NAPEPLD NAT1 PLA2G10 PLA2G12A PLA2G2C PLA2G3 PLA2G4A PLA2G4B PLA2G4C PLA2G4D PLA2G4E PLA2G4F PLA2G5 PLA2G6 PLCB1 PLCB2 PLCB3 PLCD3 PLCE1 PLCG1 PLCG2 PLCH2 PLCL1 PLD1 PLD2 PTPN22 TRPV1

Column: 42238_2025_275_MOESM2_ESM.xlsx-A_list_of_genes_in_each_tissue-Esophagus_Muscularis
Genes (37): ABHD12 ABHD4 ABHD6 ALOX12 ALOX15 ALOX5 CNR1 CYP2D6 FAAH FABP1 GDPD3 GPR55 NAAA NAPEPLD PLA2G12A PLA2G2A PLA2G2C PLA2G4A PLA2G4B PLA2G4C PLA2G5 PLA2G6 PLA2G7 PLCB2 PLCB3 PLCB4 PLCD1 PLCD3 PLCD4 PLCG2 PLCH1 PLCH2 PLCL1 PLCL2 PLD1 PLD2 TRPV1

Column: 42238_2025_275_MOESM2_ESM.xlsx-A_list_of_genes_in_each_tissue-Heart_Atrial_Appendage
Genes (35): ABHD12 ABHD4 ABHD6 ALOX15 ALOX5 CYP2D6 FAAH FABP1 FABP2 FABP4 FABP7 GDPD3 NAAA NAPEPLD PLA2G2A PLA2G4A PLA2G4B PLA2G4C PLA2G4E PLA2G4F PLA2G5 PLA2G6 PLCB1 PLCB2 PLCB3 PLCD3 PLCD4 PLCE1 PLCG2 PLCH2 PLCL2 PLCZ1 PLD1 PLD2 TRPV1

Column: 42238_2025_275_MOESM2_ESM.xlsx-A_list_of_genes_in_each_tissue-Heart_Left_Ventricle
Genes (27): ABHD12 ABHD4 ALOX15 ALOX5 CNR1 CYP2D6 FAAH FABP2 FABP4 FABP6 GDPD3 NAAA NAPEPLD NAT2 PLA2G2A PLA2G4B PLA2G4C PLA2G5 PLA2G6 PLCB2 PLCD1 PLCD3 PLCE1 PLCG2 PLD1 PLD2 TRPV1

Column: 42238_2025_275_MOESM2_ESM.xlsx-A_list_of_genes_in_each_tissue-Liver
Genes (17): ABHD12 ABHD4 ABHD6 ALOX5 CYP2D6 GDPD3 NAAA PLA2G12A PLA2G2A PLA2G4A PLA2G4B PLA2G4C PLA2G5 PLA2G6 PLA2G7 PLCD4 PLCL2

Column: 42238_2025_275_MOESM2_ESM.xlsx-A_list_of_genes_in_each_tissue-Lung
Genes (37): ABHD12 ABHD4 ALOX5 CNR1 CNR2 CYP2D6 FAAH FABP4 FABP6 GDPD1 GDPD3 MGLL NAAA NAPEPLD NAT2 PLA2G10 PLA2G12A PLA2G12B PLA2G1B PLA2G2A PLA2G4B PLA2G4C PLA2G4E PLA2G5 PLA2G6 PLA2G7 PLCB2 PLCD1 PLCD3 PLCE1 PLCH2 PLCL1 PLCL2 PLD1 PLD2 PTGS2 TRPV1

Column: 42238_2025_275_MOESM2_ESM.xlsx-A_list_of_genes_in_each_tissue-Minor_Salivary_Gland
Genes (12): ABHD12 ABHD4 CYP2D6 FABP6 GPR55 NAAA PLA2G12A PLA2G4C PLA2G6 PLCB2 PLCH2 TRPV1

Column: 42238_2025_275_MOESM2_ESM.xlsx-A_list_of_genes_in_each_tissue-Muscle_Skeletal
Genes (35): ABHD12 ABHD4 ABHD6 ALOX12 ALOX5 CYP2D6 CYP3A4 FAAH FABP1 FABP2 FABP3 FABP4 FABP7 GDPD3 MGLL NAAA NAPEPLD PLA2G12A PLA2G2A PLA2G4B PLA2G4C PLA2G4E PLA2G4F PLA2G5 PLA2G6 PLCB1 PLCB2 PLCB3 PLCD3 PLCG1 PLCG2 PLCH1 PLCL1 PLD1 PLD2

Column: 42238_2025_275_MOESM2_ESM.xlsx-A_list_of_genes_in_each_tissue-Nerve_Tibial
Genes (40): ABHD12 ABHD4 ABHD6 ALOX12 ALOX5 CNR1 CYP2D6 FAAH FABP1 FABP3 FABP6 GDPD1 GDPD3 MGLL NAAA NAPEPLD PLA2G12A PLA2G1B PLA2G2A PLA2G4A PLA2G4B PLA2G4C PLA2G5 PLA2G6 PLA2G7 PLCB1 PLCB2 PLCB4 PLCD3 PLCD4 PLCE1 PLCG2 PLCH1 PLCH2 PLCL1 PLD1 PLD2 PTGS2 PTPN22 TRPV1

Column: 42238_2025_275_MOESM2_ESM.xlsx-A_list_of_genes_in_each_tissue-Pancreas
Genes (29): ABHD12 ABHD4 ABHD6 ALOX12 ALOX5 CYP2D6 CYP4F2 FAAH GDPD1 GDPD3 NAAA NAPEPLD PLA2G10 PLA2G4B PLA2G4C PLA2G5 PLA2G6 PLA2G7 PLCB2 PLCB4 PLCD1 PLCD4 PLCG1 PLCG2 PLCH1 PLD1 PLD2 PTPN22 TRPV1

Column: 42238_2025_275_MOESM2_ESM.xlsx-A_list_of_genes_in_each_tissue-Pituitary
Genes (18): ABHD12 ABHD4 CYP2D6 FAAH FABP1 FABP3 GDPD3 NAAA NAPEPLD NAT2 PLA2G12A PLA2G4C PLA2G4D PLA2G6 PLCB4 PLCL2 PLD2 TRPV1

Column: 42238_2025_275_MOESM2_ESM.xlsx-A_list_of_genes_in_each_tissue-Prostate
Genes (27): ABHD12 ABHD4 ALOX12 ALOX5 CYP2D6 CYP4F2 FAAH FABP5 FABP7 GDPD3 GPR55 NAPEPLD PLA2G10 PLA2G2A PLA2G2F PLA2G4B PLA2G4C PLA2G5 PLA2G6 PLCB1 PLCB4 PLCD4 PLCG1 PLCG2 PLD1 PLD2 TRPV1

Column: 42238_2025_275_MOESM2_ESM.xlsx-A_list_of_genes_in_each_tissue-Skin_Not_Sun_Exposed_Suprapubic
Genes (37): ABHD12 ABHD4 ABHD6 ALOX5 CYP2D6 CYP3A4 CYP4F2 FAAH FABP3 FABP6 GDPD3 NAAA NAPEPLD NAT1 PLA2G12A PLA2G1B PLA2G2A PLA2G2F PLA2G4B PLA2G4C PLA2G4D PLA2G4E PLA2G4F PLA2G5 PLA2G6 PLA2G7 PLCB2 PLCD1 PLCD3 PLCE1 PLCG2 PLCL2 PLCZ1 PLD1 PLD2 PTPN22 TRPV1

Column: 42238_2025_275_MOESM2_ESM.xlsx-A_list_of_genes_in_each_tissue-Skin_Sun_Exposed_Lower_leg
Genes (45): ABHD12 ABHD4 ABHD6 ALOX15 ALOX5 CNR1 CYP2D6 CYP3A4 CYP4F2 FAAH FABP3 FABP5 FABP6 FABP7 GDPD1 GDPD3 NAAA NAPEPLD PLA2G12A PLA2G2A PLA2G2F PLA2G3 PLA2G4A PLA2G4B PLA2G4C PLA2G4D PLA2G4E PLA2G4F PLA2G5 PLA2G6 PLA2G7 PLCB2 PLCB3 PLCB4 PLCD3 PLCD4 PLCE1 PLCG2 PLCL2 PLCZ1 PLD1 PLD2 PTGS2 PTPN22 TRPV1

Column: 42238_2025_275_MOESM2_ESM.xlsx-A_list_of_genes_in_each_tissue-Small_Intestine_Terminal_Ileum
Genes (27): ABHD12 ABHD6 ALOX15 ALOX5 CNR2 CYP2D6 CYP3A4 CYP4F2 FAAH FABP2 GDPD3 NAAA NAPEPLD NAT1 PLA2G12A PLA2G4B PLA2G4C PLA2G6 PLCB2 PLCD3 PLCD4 PLCH2 PLCL2 PLD2 PTGS2 PTPN22 TRPV1

Column: 42238_2025_275_MOESM2_ESM.xlsx-A_list_of_genes_in_each_tissue-Spleen
Genes (31): ABHD12 ABHD6 ALOX5 CNR1 CNR2 CYP2D6 FAAH FABP2 FABP4 GDPD1 GDPD3 GPR55 MGLL NAAA NAPEPLD PLA2G12A PLA2G4B PLA2G4C PLA2G5 PLA2G6 PLCB1 PLCB2 PLCB3 PLCE1 PLCG1 PLCG2 PLCH2 PLCL1 PLD1 PLD2 TRPV1

Column: 42238_2025_275_MOESM2_ESM.xlsx-A_list_of_genes_in_each_tissue-Stomach
Genes (25): ABHD12 ABHD4 CNR1 CYP2D6 CYP4F2 GDPD3 GPR55 NAAA NAPEPLD PLA2G10 PLA2G1B PLA2G2A PLA2G4B PLA2G4C PLA2G5 PLA2G6 PLCB2 PLCG2 PLCH2 PLCL2 PLCZ1 PLD1 PLD2 PTPN22 TRPV1

Column: 42238_2025_275_MOESM2_ESM.xlsx-A_list_of_genes_in_each_tissue-Testis
Genes (40): ABHD12 ABHD6 ALOX12 ALOX15 CNR2 CYP2D6 FAAH FABP1 FABP2 FABP6 FABP7 GDPD3 GPR119 GPR55 NAAA NAPEPLD NAT2 PLA2G10 PLA2G12A PLA2G2A PLA2G2C PLA2G2F PLA2G3 PLA2G4B PLA2G4C PLA2G5 PLA2G6 PLCB1 PLCB2 PLCB3 PLCB4 PLCD4 PLCE1 PLCG2 PLCH2 PLCZ1 PLD1 PLD2 PTGS2 TRPA1

Column: 42238_2025_275_MOESM2_ESM.xlsx-A_list_of_genes_in_each_tissue-Thyroid
Genes (42): ABHD4 ABHD6 ALOX12 ALOX5 CNR1 CNR2 CYP2D6 FAAH FABP1 FABP3 FABP4 GDPD1 GDPD3 GPR55 MGLL NAAA NAPEPLD NAT1 PLA2G12A PLA2G2A PLA2G3 PLA2G4B PLA2G4C PLA2G5 PLA2G6 PLA2G7 PLCB1 PLCB2 PLCB4 PLCD1 PLCD3 PLCD4 PLCE1 PLCG1 PLCG2 PLCH1 PLCH2 PLCL1 PLD1 PLD2 PTGS2 TRPV1

Column: 42238_2025_275_MOESM2_ESM.xlsx-A_list_of_genes_in_each_tissue-Uterus
Genes (7): ABHD12 ALOX15 CYP2D6 NAAA NAT2 PLA2G4C PLCB2

Column: 42238_2025_275_MOESM2_ESM.xlsx-A_list_of_genes_in_each_tissue-Whole_Blood
Genes (40): ABHD12 ABHD4 ALOX12 ALOX15 ALOX5 CNR1 CNR2 CYP2D6 CYP4F2 FAAH FABP2 FABP3 GDPD1 GDPD3 GPR55 MGLL NAAA NAPEPLD NAT1 PLA2G12A PLA2G2C PLA2G4A PLA2G4B PLA2G4C PLA2G6 PLA2G7 PLCB1 PLCB2 PLCB3 PLCD1 PLCD4 PLCG1 PLCG2 PLCH2 PLCL1 PLCL2 PLD1 PLD2 PTPN22 TRPV1

Column: 42238_2025_275_MOESM3_ESM.xlsx-Sheet1-Gene_expression_of_the_ECS_detected_in_endometrium_samples; 42238_2025_275_MOESM3_ESM.xlsx-Sheet2-Unnamed_1
Genes (68): ABHD12 ABHD4 ABHD6 ALOX12 ALOX15 ALOX5 AMT CNR1 CNR2 CYP2D6 CYP3A4 CYP4F2 FAAH FABP1 FABP2 FABP3 FABP4 FABP5 FABP6 FABP7 GDPD1 GDPD3 GPR119 GPR55 MGLL NAAA NAPEPLD NAT1 NAT2 PLA2G10 PLA2G12A PLA2G12B PLA2G1B PLA2G2A PLA2G2C PLA2G2E PLA2G2F PLA2G3 PLA2G4A PLA2G4B PLA2G4C PLA2G4D PLA2G4E PLA2G4F PLA2G5 PLA2G6 PLA2G7 PLCB1 PLCB2 PLCB3 PLCB4 PLCD1 PLCD3 PLCD4 PLCE1 PLCG1 PLCG2 PLCH1 PLCH2 PLCL1 PLCL2 PLCZ1 PLD1 PLD2 PTGS2 PTPN22 TRPA1 TRPV1

Column: 42238_2025_275_MOESM3_ESM.xlsx-Sheet1-Unnamed_2
Genes (5): FABP1 GPR119 PLA2G12B PLA2G2F PLCZ1

Column: 42238_2025_275_MOESM3_ESM.xlsx-Sheet1-Unnamed_3
Genes (39): ABHD12 ABHD4 ABHD6 ALOX5 AMT CYP2D6 FAAH FABP3 FABP5 GDPD1 GDPD3 MGLL NAAA NAPEPLD NAT1 PLA2G12A PLA2G4A PLA2G4B PLA2G4C PLA2G6 PLA2G7 PLCB1 PLCB2 PLCB3 PLCB4 PLCD1 PLCD3 PLCE1 PLCG1 PLCG2 PLCH1 PLCH2 PLCL1 PLCL2 PLD1 PLD2 PTGS2 PTPN22 TRPV1

Column: 42238_2025_275_MOESM3_ESM.xlsx-Sheet1-Unnamed_4
Genes (59): ABHD12 ABHD4 ABHD6 ALOX12 ALOX15 ALOX5 AMT CNR1 CNR2 CYP2D6 CYP3A4 FAAH FABP2 FABP3 FABP4 FABP5 FABP6 GDPD1 GDPD3 GPR55 MGLL NAAA NAPEPLD NAT1 NAT2 PLA2G10 PLA2G12A PLA2G2A PLA2G2C PLA2G3 PLA2G4A PLA2G4B PLA2G4C PLA2G4D PLA2G4E PLA2G4F PLA2G5 PLA2G6 PLA2G7 PLCB1 PLCB2 PLCB3 PLCB4 PLCD1 PLCD3 PLCD4 PLCE1 PLCG1 PLCG2 PLCH1 PLCH2 PLCL1 PLCL2 PLD1 PLD2 PTGS2 PTPN22 TRPA1 TRPV1

Column: 42238_2025_275_MOESM3_ESM.xlsx-Sheet1-Unnamed_5
Genes (62): ABHD12 ABHD4 ABHD6 ALOX12 ALOX15 ALOX5 AMT CNR1 CNR2 CYP2D6 CYP3A4 CYP4F2 FAAH FABP2 FABP3 FABP4 FABP5 FABP6 FABP7 GDPD1 GDPD3 GPR55 MGLL NAAA NAPEPLD NAT1 NAT2 PLA2G10 PLA2G12A PLA2G1B PLA2G2A PLA2G2C PLA2G3 PLA2G4A PLA2G4B PLA2G4C PLA2G4D PLA2G4E PLA2G4F PLA2G5 PLA2G6 PLA2G7 PLCB1 PLCB2 PLCB3 PLCB4 PLCD1 PLCD3 PLCD4 PLCE1 PLCG1 PLCG2 PLCH1 PLCH2 PLCL1 PLCL2 PLD1 PLD2 PTGS2 PTPN22 TRPA1 TRPV1

Column: 42238_2025_275_MOESM3_ESM.xlsx-Sheet2-Unnamed_0
Genes (68): ABHD12 ABHD4 ABHD6 ALOX12 ALOX15 ALOX5 AMT CNR1 CNR2 CYP3A4 CYP4F2 DAGLA FAAH FABP1 FABP2 FABP3 FABP4 FABP5 FABP6 FABP7 GDPD1 GDPD3 GPR119 GPR55 MGLL NAAA NAPEPLD NAT1 NAT2 PLA2G10 PLA2G12A PLA2G12B PLA2G1B PLA2G2A PLA2G2C PLA2G2E PLA2G2F PLA2G3 PLA2G4A PLA2G4B PLA2G4C PLA2G4D PLA2G4E PLA2G4F PLA2G5 PLA2G6 PLA2G7 PLCB1 PLCB2 PLCB3 PLCB4 PLCD1 PLCD3 PLCD4 PLCE1 PLCG1 PLCG2 PLCH1 PLCH2 PLCL1 PLCL2 PLCZ1 PLD1 PLD2 PTGS2 PTPN22 TRPA1 TRPV1
